Paper: PMC7587435
Source: Rummagene, which extracts columns of genes from supplementary tables. Genes are given as human symbols even where the study used another organism, and not in the table's order.

Column: mBio.01705-20-st001.docx-0-Unnamed_0
Genes (9): DEFA1, DEFA1B, DEFA3, HSPA1A, LCN2, LTF, MMP8, PLEK, VNN1
